Paper: PMC11306933
Source: Rummagene, which extracts columns of genes from supplementary tables. Genes are given as human symbols even where the study used another organism, and not in the table's order.

Column: vdae104_suppl_supplementary_table_s4.xls-Supplemental_table_4-GeneName
Genes (38): OSTF1, MLKL, CCDC88C, ATAD3C, TBC1D8B, SLC36A4, ELF5, KIF1B, RAB17, FCRL6, KRTCAP2, FOXO6, PCNA, CRYBB3, GSX1, TGDS, SUZ12, HNRNPR, ATP6V0E1, MAP2, RPN1, AKR7A3, FAM110A, TMPRSS2, PIF1, KCNK6, JADE1, STMN1, MGST2, ZNF219, EXO1, RTP4, EXOSC9, OLAH, FTCDNL1, DCXR, SLC35F2, EXOC3L4
